Gene lists read by software from the paper's tables and supplementary files (Rummagene). Names were converted to human gene symbols, whatever the organism studied; row order is not kept.

Genes (9): CDK7, CEP128, HMGN2, NRIP1, P2RX1, TFRC, TUBA1C, UVRAG, VPS35L
Column: mmr-22-06-4810.nxml--Unnamed_5
Caption: up- or downregulated circRNAs in plasma exosomes of patients with RCC are listed in **Table II**  Top five up- and downregulated circRNAs in the arrayGene symbolRANBP11P2RX1UVRAGTFRCCEP128CDK7C16orf62TUBA1CNRIP1HMGN2

Paper: PMC7646907
